Gene lists read by software from the paper's tables and supplementary files (Rummagene). Names were converted to human gene symbols, whatever the organism studied; row order is not kept.

Genes (436): ABCF2, ABCF2-H2BK1, ABCG1, ABHD12B, ACHE, ACIN1, ADAM33, ADAMTS14, AGMAT, ALDH1L1, ALDH3B1, AMACR, AMPH, ANKHD1, ANKHD1-EIF4EBP3, ANKIB1, ANKRD66, ANO5, ANXA3, AP1M2, ARHGAP42, ARHGEF26, ARHGEF5, ARL6IP1, ARRDC3, ASB12, B9D1, BAHD1, BBOX1, BBS2, BBS5, BCAS3, BDP1, BFSP1, BICC1, BLCAP, BPIFB2, BPY2, BPY2B, BPY2C, BSDC1, BTLA, C14orf132, C20orf203, C4orf17, CASP1, CASP2, CASP8, CBX6, CCDC198, CCDC6, CCDC73, CCDC91, CCL17, CCN4, CCNE1, CD164L2, CDCA3, CDCP1, CDK16, CDK5R1, CDRT4, CDS1, CEP72, CFAP141, CFAP206, CFAP299, CHRNA2, CHRNB2, CHST7, CIDEC, CLUH, CNNM2, CNR2, COQ9, COX7B2, CPEB4, CPSF3, CR2, CREB5, CRIP2, CSH2, CSKMT, CTSO, CXCL8, CXCR4, CYP2U1, CYYR1, DACT3, DCAF11, DCUN1D4, DDIAS, DENND4B, DIAPH3, DIPK1A, DLG1, DLG5, DMPK, DMRTA2, DNAJB9, DNAJC12, DNAJC25, DOK7, DPT, DUOXA1, DYNLRB2, EFCAB12, ELANE, ELOA2, ENTPD2, EPC1, EPHA1, EPHA10, ERICH2, FAF1, FAM111B, FAM168A, FAM240A, FBLN7, FBXO33, FBXO8, FCHO1, FCHSD1, FGF11, FGFBP3, FKBP15, FMNL1, FN1, FRMD6, FSHR, FUT4, FYN, FZD10, GAA, GAN, GARRE1, GATAD1, GBP6, GHRH, GHSR, GIPC1, GJA3, GLIPR1L1, GPR137C, GPR141, GPR27, GPRC5D, GRAMD1C, H2BC13, H3C6, HAAO, HDHD3, HEPHL1, HLA-DOA, HMGN4, HOXA2, HOXA5, HPCA, HSPH1, HTR3D, HYAL3, HYCC2, IAPP, IFNA13, IFNA17, IFNGR2, IFNL3, IFT22, IL17RD, IL1R2, IL1RAP, IMMP2L, INPP4B, INPP5K, INTS4, IRF6, ITK, JAGN1, KCNB1, KCNE1, KCNE3, KCNIP2, KCNK18, KCTD15, KIAA1614, KICS2, KLHL13, KLHL33, KMT2A, KRT2, KRT6B, KRTAP10-10, KRTAP10-2, KRTAP9-4, KSR2, KYNU, LECT2, LGALS13, LHFPL6, LHX2, LIMK2, LIPJ, LMO3, LMO4, LNX2, LOXL4, LRCH3, LRRC1, LRRIQ3, LRRN2, LY6G6F, MAGEB10, MAN2B1, MAP3K4, MAP7D2, MAPK12, MBOAT1, MDFIC, MDH2, ME1, METTL5, MIA, MLH1, MNS1, MOB1B, MON1B, MPHOSPH9, MRPL50, MSH2, MTERF2, MTHFD2L, NCR3, NDUFB2, NEGR1, NFE2, NFKBIE, NKIRAS2, NLRP8, NMT2, NPEPPS, NPM2, NT5C1B, NTMT1, NUDT22, NUP42, NUTM1, OBSCN, OC90, OGA, OR10R2, OR11H6, OR12D3, OR2B3, OR2F2, OR4C12, OR4D5, OR4K1, OR52A1, OR5B2, OR5C1, OR6C70, OR6N1, OR7A17, OTOS, PACSIN2, PANK4, PAPOLA, PCDHGA9, PCLO, PDCL2, PDGFC, PDGFD, PDXDC1, PELI3, PGLYRP2, PHKB, PHPT1, PLAUR, PLEKHM2, PLEKHS1, PLPP6, PLPPR2, PLXNA4, PLXNB2, PNLDC1, PNLIPRP2, POM121L2, PPP2R1B, PPP3R1, PRAP1, PRDM15, PRMT9, PRSS27, PRXL2C, PSG6, PSMD13, PSME3IP1, PSPH, PTDSS2, PTPN21, QSOX2, RAD9B, RALGAPA1, RARRES2, RASGRP4, RBL1, RCBTB2, REG1A, RESF1, RET, RFLNA, RFPL2, RFPL4AL1, RGS18, RIMKLA, RLN1, RMC1, RNF145, RNF149, RNF182, RPL3L, RPS6KA2, RTKN2, RTRAF, SACK1F, SCRG1, SCUBE2, SEC23B, SELENOP, SEPTIN9, SERPINA12, SERPINC1, SERTAD2, SESN2, SESTD1, SFMBT2, SH3BP1, SHOC2, SHROOM1, SLC12A8, SLC19A3, SLC22A4, SLC25A46, SLC25A47, SLC35A2, SLC44A2, SLC7A6, SLC9A2, SLU7, SLURP1, SMIM22, SMOC1, SOX7, SPAM1, SPEM2, SPIRE1, SPPL2A, SPPL3, SPTY2D1, ST6GAL1, STAG3, STARD10, STARD3NL, STEAP4, STPG4, SUGP1, SURF4, SVOPL, SYK, SYNJ2, SYT15, SYT4, SYT7, TACSTD2, TAS2R7, TBC1D14, TBC1D15, TBC1D24, TCF7, TCN2, TEAD3, TEKTL1, TEPSIN, THADA, THAP12, THAP7, TIE1, TIGD4, TIPE2, TM4SF20, TMC7, TMED1, TMED6, TMEM184C, TMEM204, TMEM229A, TMEM254, TMEM45B, TMEM97, TMPRSS15, TPSAB1, TREM1, TRIM38, TRIM69, TTC13, TTLL7, UBE2B, UCK2, UQCC1, USP17L1, USP17L2, USP21, USP48, VAPB, VGLL3, VPS8, WDR49, WTIP, XTBD1, YDJC, ZBTB32, ZBTB49, ZDHHC8, ZFP3, ZNF157, ZNF197, ZNF226, ZNF229, ZNF582, ZNF648, ZNF652, ZNF660-ZNF197, ZNF664-RFLNA, ZP1, ZPLD1, ZSWIM7
Column: 41408_2023_863_MOESM4_ESM.pdf-581-COPG2
Caption: genome-wide CRISPR-Cas9-mediated knockout screens in haploid and diploid KBM7 cells (Fig. 4c, Supplementary Table **3**)  Supplementary Table 3

Genes (441): ABCA12, ABI3, ACSM2B, ADA, ADAP1, ADGRF4, ADGRG2, ADIPOR1, AK7, AKR1C4, ALDH18A1, ALPK2, ANKRD30B, ANKRD33, ANO7, APLP1, APOE, AQP2, ARF4, ARFGAP2, ARHGEF16, ARHGEF7, ARMCX4, ARRB2, ARSD, ART3, ART5, ATAD3B, ATM, ATP6V1G3, ATRNL1, AVPI1, AWAT1, BAD, BARX2, BCL3, BDKRB2, BEX2, BMAL2, BMP4, BMX, BRSK2, C16orf82, C20orf173, C2CD5, CADM2, CAPNS2, CAPZA3, CASP14, CBLB, CBLIF, CBY1, CCDC141, CCDC187, CCDC85A, CCDC88A, CCM2, CCR3, CD37, CDC20B, CEP15, CEP63, CFAP263, CFAP70, CGGBP1, CHGA, CHIC2, CHN2, CHPT1, CIB1, CISD2, CLIC5, CLOCK, CNBP, CNKSR2, COG2, COPZ1, CPED1, CPN1, CREB3L4, CRK, CRPPA, CSAG1, CSTF1, CT47A1, CT47A10, CT47A11, CT47A12, CT47A2, CT47A3, CT47A4, CT47A5, CT47A6, CT47A7, CT47A8, CT47A9, CTSW, CXCL5, CYP26B1, CYP4Z1, DACT2, DBP, DCTD, DDAH2, DEFA1, DEFA1B, DEFA3, DEPDC7, DES, DHDH, DHX29, DIO2, DMGDH, DMRT2, DNAJB11, DNMT3A, DSCAM, DTHD1, DUSP28, DYM, DYNLT2B, EIF1AD, ELAVL4, EMCN, EMX1, ENPEP, ENPP5, EPB41, EPB41L3, EPB41L5, EQTN, ESRRA, ETV1, FADS3, FAM204A, FAM43A, FASTKD5, FAT1, FBXO39, FBXO42, FBXW4, FCGRT, FEV, FGF1, FGF10, FGFR1, FMO1, FMO3, FMO5, FUBP1, FUCA1, FXYD1, GATD3, GGTLC2, GH2, GHRHR, GLRA1, GNRH2, GPR85, GPX3, GTF3C2, GYPB, H2AC7, H3-5, H3C3, HELB, HELZ, HIVEP3, HNRNPUL1, HR, HSD17B2, HSPB1, HSPG2, HUNK, HUWE1, ICOS, IFIT1, IFNA4, IFNA7, IFT20, IGFL1, IL17C, IL17REL, IL18R1, IL1RAPL2, IL37, IPO5, IRAK4, ITIH3, KCNA5, KCNC4, KCNG3, KCNH6, KCNIP4, KCNJ4, KDM4E, KIDINS220, KIR3DL2, KLHL14, KLHL28, KLK13, KLRC4, LARP7, LCA5, LCE1F, LDAH, LOC102723502, LOC102724023, LRIT2, LRRC2, LRRC55, LRRN4CL, LRRTM4, LRTM3, LY6G6F-LY6G6D, MAGEA8, MAPK1IP1L, MARK3, MARVELD1, MAT1A, MAT2B, MATN2, MATN3, MCF2, MECOM, MEI4, MGAT5B, MINDY3, MND1, MRGPRD, MRPL55, MS4A5, MST1R, MTCL1, MYH13, MYL3, NAAA, NANP, NARF, NCDN, NCOA1, NDP, NECTIN2, NEK10, NEUROG2, NHLH2, NINJ1, NMNAT3, NR0B1, NT5C, NT5C2, NTMT2, NUDT13, NUP54, OAS1, OCRL, OMP, OPA1, OPRM1, OR14A16, OR1S2, OR2L2, OR4E2, OR51B4, OR51M1, OR5B21, OR6C3, OR6K2, OR8S1, OR8U3, OSGIN1, PABPC4, PAK3, PCDHA12, PCDHGA2, PCNX2, PCSK2, PDLIM3, PEAK1, PEMT, PFKP, PGCKA1, PI16, PIP5K1B, PKD1L2, PLA1A, PNMA3, PNMA8A, POGLUT3, POTEB3, PRDM1, PRH2, PRKCE, PRMT8, PRR14L, PRRG4, PSMB9, PTPN18, PTRHD1, PURB, PWWP2A, RAB1A, RAB38, RAB41, RABAC1, RAG1, RBMY1A1, RBMY1B, RBMY1D, RBMY1E, RCAN3, RCOR1, RESP18, RFESD, RIN3, RIPK3, RNF13, RNF167, RNF217, RNF224, RNF24, RTN4RL2, RTP4, RUNDC3A, RUNX1T1, S1PR4, SATL1, SCCPDH, SDAD1, SEPTIN8, SERPINB8, SERTAD1, SERTAD3, SESN3, SH2B1, SIGLEC15, SLC10A3, SLC18A3, SLC22A14, SLC25A52, SLC37A3, SLC6A2, SLC7A2, SLITRK5, SNTB1, SNX33, SOSTDC1, SOX3, SPATA6, SPATA7, SPATA9, SPECC1L, SPG11, SPINK14, SPOCD1, SRI, SRRM1, SSR3, STAG2, STAMBPL1, STK4, SV2A, SZT2, TAF12, TAPBPL, TAS2R30, TCEAL9, TDRD10, TEX13B, TGFBI, THOP1, TLX1, TM2D2, TM9SF3, TMC3, TMEM131L, TMEM201, TMEM203, TMEM216, TMEM267, TMEM40, TMEM44, TMEM63C, TMEM74B, TMEM79, TMPRSS11E, TMSB15A, TMX4, TNFRSF17, TOM1L1, TOMM70, TPMT, TRIM14, TRIM16, TRIM49, TRIM49C, TRIM58, TRIQK, TRMT44, TRPM8, TTC38, TTC8, TXN2, UBE2E1, UBXN7, UNC80, USP10, USP17L8, USP27X, VAMP4, VKORC1L1, VPS33B, VSX2, VWA5B2, VWF, WDR45, WNT1, WTAP, ZBTB8B, ZC3H12C, ZFP14, ZFYVE1, ZIC1, ZKSCAN3, ZKSCAN7, ZMAT1, ZNF12, ZNF124, ZNF138, ZNF215, ZNF225, ZNF23, ZNF285, ZNF462, ZNF573, ZNF628, ZNF697, ZNF716, ZNF768, ZNF814, ZNF823
Column: 41408_2023_863_MOESM4_ESM.pdf-582-OR5AS1
Caption: genome-wide CRISPR-Cas9-mediated knockout screens in haploid and diploid KBM7 cells (Fig. 4c, Supplementary Table **3**)  Supplementary Table 3

Genes (437): AAK1, AANAT, ABHD1, ACBD4, ACBD5, ACOD1, ACTC1, ACTN4, ADAMTS9, AEN, AGBL1, AGMO, AGTPBP1, AHR, AKAP11, ALDH4A1, ALDH7A1, ALG3, ALK, ANGEL2, ANKRD26, ANKRD39, APOA2, APPL2, AQP10, ARG1, ARHGAP40, ARHGAP8, ARHGEF35, ARL8A, ARMC10, ASAP3, ASCL5, ASGR2, ASMT, ATP12A, ATP5PF, BAHCC1, BARX1, BASP1, BCAS1, BDKRB1, BMP10, BOLL, BPGM, BPI, BTBD3, C11orf86, C11orf91, C1orf174, C8B, C8orf88, CACNB1, CACNG3, CADM1, CALHM4, CAPN11, CAPN8, CAV3, CBLL1, CCKAR, CCR8, CD248, CD302, CD58, CDRT15L2, CETN2, CFC1, CHRM3, CHRNA3, CLDN11, CLEC5A, CLEC9A, CLINT1, CLN8, CLTCL1, CNKSR3, COL15A1, COL27A1, CRNN, CSAG2, CSAG3, CSF2RA, CUX1, CWF19L1, CXCL11, CYP11A1, DAPK1, DCAF8L1, DCP1A, DCPS, DDX25, DDX60L, DHRS9, DIAPH1, DIRAS1, DMTN, DNAH11, DNAH7, DNTT, DOK3, DPP6, DPPA2, DRAM1, DUS3L, EBF4, EDDM3B, EEF1AKMT2, EEF1AKMT4-ECE2, EFCAB9, EID3, ELMOD1, EMILIN1, EMSY, ENDOU, EPGN, EPHB6, EPS8, EVA1A, EVC2, FAAH, FAM149A, FAM156A, FAM156B, FBLN2, FBXL20, FDXACB1, FEM1C, FHIP2A, FIGN, FKBP1B, FKBP5, FLNB, FLYWCH1, FNIP2, FREM3, FRMD5, FTHL17, GARIN1B, GARIN4, GARIN6, GIPC2, GOLGA4, GOLGA6L6, GP1BB, GPATCH2L, GPATCH3, GPR171, GPR83, GREM1, GSDMD, GSTM2, GZMB, H2AC1, HDGFL1, HEPACAM, HEY1, HEY2, HFE, HHEX, HIKESHI, HMGN2, HNMT, HOXD4, ID2, IGFBP7, IL13, IL17RA, IL25, IL2RB, INO80C, INTS14, IRX2, IRX6, ITGB5, KALRN, KBTBD13, KCNT2, KCTD21, KIF19, KIF1B, KIF2C, KIF3C, KRT20, KRT72, KRTAP5-7, LACTB2, LAD1, LAMP2, LCA5L, LDLRAD1, LDLRAD4, LEPR, LHX8, LIG4, LMAN2L, LNX1, LOXHD1, LPA, LPAR1, LRRC23, LRRC61, LRRN4, LRRTM2, LTB4R, LYSMD4, MAB21L4, MAF1, MAGEB3, MBD3L1, MBL2, MDC1, MESP2, MEST, MFRP, MGAT4B, MINDY4, MISP3, MMP10, MMP11, MMP7, MPPED2, MRPS31, MSANTD4, MT1M, MUC1, MUC16, MYH14, NABP2, NACC2, NAE1, NEB, NECTIN3, NEO1, NEURL4, NFIL3, NFIX, NFKBIB, NGF, NISCH, NKAIN1, NKD1, NLGN3, NLRC4, NLRP10, NPR2, NPTXR, NT5C1B-RDH14, NTF4, NXNL1, OLIG3, OR10A3, OR10AG1, OR10G4, OR10G9, OR11H4, OR52E6, OR52J3, OR52R1, OR6B3, OR6F1, OR8G5, OR8J1, OSBPL11, OTUD4, OTX1, OVCH2, P3H4, PAQR8, PASD1, PATJ, PCDH18, PCDHB4, PCMT1, PDCD2L, PDCD4, PDE6G, PDHX, PDK4, PDZD4, PGAM2, PGM2, PHYH, PI4K2A, PIGG, PIK3CA, PITPNC1, PKIB, PLA2G2E, PLA2G5, PLAC8L1, PLEKHF1, PLEKHH1, POLE3, POLR2C, POLR3G, POU2AF2, POU2AF3, PPIL6, PPP1R9A, PRAG1, PROCA1, PRR32, PSEN2, PSPN, RAB27A, RAB3C, RAB4A, RAB5A, RAB5B, RADIL, RARRES1, RASL10B, RDH8, RENBP, REPIN1, REPS2, RFPL4B, RHBDL2, RHOB, RNF114, RNF212B, RPGRIP1L, RRN3, RRP36, RSPH9, RTN3, RWDD2B, SAYSD1, SBF1, SCP2D1, SDCCAG8, SDR9C7, SEC14L4, SEC24B, SEPTIN7, SH3YL1, SIK2, SIN3B, SLC14A2, SLC16A9, SLC22A1, SLC22A2, SLC25A20, SLC25A37, SLC25A6, SLC26A4, SLC37A4, SLC38A6, SLC41A3, SLC47A1, SLC5A2, SLC6A16, SLC9A4, SMIM10, SMIM14, SNX11, SOCS2, SORCS3, SORL1, SPAG9, SPANXC, SPATA12, SPATA31F1, SPESP1, SPMIP8, SPTAN1, SQLE, SRSF12, ST3GAL6, STIM2, SULT1B1, TAAR6, TAGLN3, TAS2R38, TAS2R50, TAS2R9, TC2N, TECPR2, TINAG, TIPE1, TLCD1, TLR7, TMEM217, TMEM218, TMEM233, TMEM35A, TMUB2, TNFRSF10D, TNFSF13B, TNFSF8, TP53AIP1, TPP2, TRIM31, TSC1, TTC23L, TTC33, TUBA3C, TUBA3D, TUSC2, TXNDC2, UBP1, ULBP1, ULBP3, ULK1, UMAD1, UMOD, UQCC4, USP50, VIM, VPS13C, VTN, WFDC12, WFS1, WT1, XKR8, XPO7, XYLT2, ZBTB33, ZC3H8, ZCCHC4, ZNF146, ZNF148, ZNF28, ZNF284, ZNF3, ZNF326, ZNF345, ZNF346, ZNF358, ZNF432, ZNF491, ZNF536, ZNF551, ZNF559, ZNF846, ZNF850
Column: 41408_2023_863_MOESM4_ESM.pdf-583-DBNDD2
Caption: genome-wide CRISPR-Cas9-mediated knockout screens in haploid and diploid KBM7 cells (Fig. 4c, Supplementary Table **3**)  Supplementary Table 3

Genes (438): ABCA6, ABCB11, ABCB9, ACKR3, ACOT2, ACSBG1, ADGRL1, ADH4, ADTRP, AGBL3, AIG1, AK5, AKAP12, ALDH1A3, ALPK1, AMDHD1, ANKRD11, ANKRD33B, ANKRD45, APOOL, ARHGEF1, ARID3B, ARL9, ARLN, ASB14, ASB9, ATF6B, ATP2A1, ATP8B1, ATXN10, ATXN7L3B, B3GALT1, BBX, BICRA, BPHL, BTBD1, C11orf58, C12orf42, C1QB, C2, C5orf47, C9orf152, CA13, CA7, CACNA1A, CAMK1D, CAMK2A, CAPG, CATSPERZ, CBFA2T2, CC2D1A, CCDC134, CCDC33, CCDC81, CCDC83, CCL28, CCPG1, CD163L1, CD7, CDH12, CDH19, CDK4, CEP44, CERK, CFAP161, CFAP61, CFH, CHD9, CHPF2, CLBA1, CLCA2, CLCA4, CLEC2L, CLEC4C, CLK1, CLRN2, CNBD1, CNTLN, COX8A, COX8C, CRHBP, CRTAP, CS, CSNK1A1L, CTAG1A, CTAG1B, CTXN2, CYLC1, CYSLTR2, DAZL, DEFA4, DEFB1, DEFB110, DEFB126, DERL3, DHRS7C, DLL4, DNAAF19, DNAH1, DNAJB7, DOK6, DPM2, DPY19L1, DPYSL3, DTX2, DTX3L, DUSP3, EDN1, EGFLAM, ELF5, ELL2, ELMOD3, ELOA, ELOVL3, EPHB1, ERAP2, ERCC4, ERV3-1-ZNF117, ERVFRD-1, ESR1, ESR2, ETHE1, EVL, EVX2, FBXL17, FGF8, FGFR4, FLG2, FLRT1, FLYWCH2, FMNL2, FNBP1, FOXE1, FRAT1, FXR2, FZD5, GAB4, GABRB1, GABRB2, GABRG2, GALC, GDF15, GDF3, GEM, GET1-SH3BGR, GK2, GLO1, GLUD2, GML, GNB2, GNB5, GNPDA1, GORAB, GORASP1, GPR101, GPR158, GPR34, GRAMD1B, GRAMD4, GRN, GUCA2B, HBEGF, HCAR1, HHATL, HIF3A, HOXA6, HOXB6, HOXC12, HOXD1, HOXD11, HRH1, IFITM5, IL13RA1, IL17F, IL20, IL36G, INMT, INPP5F, INTS6L, JAM2, KCNK1, KDM5D, KDM6B, KGD4, KHSRP, KIAA0319L, KIAA0825, KLHDC2, KLHL10, KLHL9, KRTAP12-1, KRTAP17-1, KYAT3, LANCL2, LATS1, LBH, LBX2, LEMD3, LIN54, LIPC, LIPK, LMOD3, LOXL3, LRGUK, LRRC37B, LRRC47, LRRC72, LRRN1, LTAP1, LYL1, LYST, MALRD1, MAP2K2, MAP3K2, MAP3K20, MAPK9, MED22, MEGF10, METTL15, MEX3A, MFSD1, MIGA2, MMP25, MMRN1, MROH2B, MRPL30, MSH5, MTCL3, MVB12B, MYADM, MYCBP2, MYL9, NCBP2, NDUFA3, NKAIN2, NKX1-1, NOC3L, NOTCH3, NOX5, NR1D2, NSD3, NTRK1, NUAK2, NUP133, ODF1, OLR1, OR13C5, OR1N1, OR2Y1, OR4A16, OR4D10, OR5A2, OR5K2, OR5L1, OR9A4, OST4, PAGE1, PAGE4, PALLD, PALS1, PANK1, PARVG, PCDHA10, PCNP, PCP4, PHC1, PIMREG, PINLYP, PKD2L2, PLA2G6, PLAC1, PLCXD2, PLIN1, PNPLA5, PODXL, POF1B, POLR3F, PORCN, POU3F4, PPM1G, PPP1R13B, PPP1R26, PRAMEF14, PRCP, PRDM10, PROM2, PRPSAP2, PRSS1, PSG7, PTEN, PTPN14, PTPRU, PURG, PXYLP1, QRFP, RAD21, RASGRF2, RASL11A, RBMXL1, RC3H1, REDIC1, RERGL, RGL3, RIC3, RLBP1, RMDN2, RNF121, RNF146, RNF186, RNF223, RNF32, RP9, RPAP3, RPRD2, RPS6KA3, RPS6KC1, RRP8, RSRC1, RTN2, SACS, SAMD4A, SASH3, SAT2, SCGB1D2, SCN1A, SERPINA3, SFXN3, SH3BP2, SH3GLB1, SHISA7, SIDT2, SIPA1, SLC10A1, SLC16A14, SLC19A2, SLC22A5, SLC25A36, SLC26A7, SLC2A14, SLC35D2, SLC35E2B, SLC35F4, SLC39A1, SLC41A2, SLC6A1, SLITRK6, SMAD6, SMARCA1, SMC1B, SP1, SP140L, SPANXA1, SPATA31D1, SPATA31H1, SPATS2L, SPNS3, SPPL2C, SPRR1B, SPRR2G, SSTR4, STARD4, STAT1, STAT2, STK26, STX6, TCEANC, TENT5A, TFAP2D, TFDP2, TGFB3, THEM6, THSD7B, TIMM21, TLE4, TLR4, TMCO4, TMED5, TMEM102, TMEM140, TMEM163, TMEM165, TMEM170A, TMEM175, TMEM183A, TMEM86A, TNFRSF10A, TNIK, TNMD, TPRX1, TRABD, TRIL, TRIOBP, TRPV3, TSC2, TSEN15, TSHR, TTBK2, TTC32, TTC5, TTL, TTLL10, TTLL9, UBAC2, UBE2D3, UBE2R2, UBN1, UBR3, UGDH, URM1, USP15, USP28, VASN, VGF, VN1R1, VRK2, WFDC3, XCL1, XIRP2, XKR9, YY1AP1, ZBTB18, ZBTB8A, ZNF117, ZNF280C, ZNF287, ZNF334, ZNF354B, ZNF43, ZNF48, ZNF501, ZNF514, ZNF563, ZNF705A, ZNF726, ZNF784, ZNF79, ZNF827, ZRANB2
Column: 41408_2023_863_MOESM4_ESM.pdf-584-SPANXA2
Caption: genome-wide CRISPR-Cas9-mediated knockout screens in haploid and diploid KBM7 cells (Fig. 4c, Supplementary Table **3**)  Supplementary Table 3

Genes (440): A2M, ABCB1, ABO, ACAP3, ACSM2A, ACTG2, ADAMTS20, ADAMTS8, ADH1B, ALPL, ANAPC16, ANK3, AP5S1, APBA2, APH1B, APOC2, ARAP1, ARPP19, ASB13, ASF1A, ASIC5, ATP5F1C, ATXN7L2, B3GNT3, B3GNT6, BACH2, BAMBI, BEND4, BIRC6, BTG4, BTRC, C10orf120, C11orf97, C1orf54, C5AR2, C9orf85, CA6, CACNA1I, CACNG1, CAMSAP2, CAPN13, CCDC144A, CCDC169, CCDC169-SOHLH2, CCDC170, CCNA1, CD274, CD3D, CD46, CDK18, CDKN3, CDYL, CEP295NL, CERKL, CES4A, CFAP144, CFAP58, CFI, CHLSN, CHST3, CIRBP, CLEC18C, CLEC2D, CLEC4G, CLIP3, CMYA5, CNTNAP3B, COL5A3, COL7A1, COMT, CPNE8, CR1, CRISPLD1, CRTC1, CSGALNACT1, CUEDC2, CXCR3, CYB561D1, CYB5R2, CYP11B2, CYP3A5, CYP51A1, DAZ1, DAZ2, DAZ3, DAZ4, DEFB105A, DEFB105B, DEPTOR, DGKB, DHX30, DNAJC14, EDA, EDN2, EFCAB14, EIF1B, EIF2AK2, EIF3H, ELAPOR2, ELOVL7, EME1, ENPP2, EPAS1, EPOP, EPPIN, ERGIC3, ERN2, ESYT1, ETAA1, ETFA, EVI5, EXO5, EXOC5, F2R, FADS6, FAM110C, FAM149B1, FAM161B, FAM162A, FBRS, FBXL4, FCHO2, FHL1, FOXF2, FREM1, FRMD1, FYRD1, GALNS, GBA1, GCNT4, GDF11, GDNF, GDPGP1, GNA14, GNB1, GNG11, GOLGA8K, GOSR1, GPATCH1, GPR50, GPS1, GSTA5, H2AB2, H2AB3, H4C7, HAPLN3, HGSNAT, HLA-F, HMCN1, HMGB2, HOGA1, HOXB1, HOXD13, HRK, HSD11B2, HSD17B6, HSF4, HTN3, HTRA4, IFIT3, IFNA1, IFNAR1, IFNLR1, IFT38, IL10RB, IL31RA, IL33, INPP4A, IQCF3, IQCJ, IQUB, ISG15, KCNK15, KCTD14, KIF21B, KLF10, KLHL1, KLK2, KLRF1, KPRP, KRIT1, KRT8, KRTAP6-1, KRTCAP3, KY, LAMB1, LCE1E, LDLRAD2, LDLRAP1, LILRA1, LIN7C, LINGO4, LIX1, LONRF1, LRIF1, LRRC3, LRRC3C, LRRCC1, LRRFIP2, LRRK1, M6PR, MAFF, MAL, MANSC1, MAP2K7, MAP3K19, MAST3, MB, MC5R, MCM7, MDM2, MED17, MEGF11, MELK, MGST1, MICA, MICAL3, MICOS10-NBL1, MKKS, MLX, MMADHC, MMP9, MNX1, MPST, MRFAP1L1, MS4A15, MSANTD3-TMEFF1, MSC, MSL1, MTARC1, MTFR1, MXI1, MYH3, NAALAD2, NBL1, NCALD, NCKIPSD, NDFIP2, NDUFA5, NECTIN4, NEK5, NEUROG1, NFX1, NMBR, NME8, NMUR2, NOSIP, NOTCH2, NPHP1, OPALIN, OR10A6, OR10A7, OR10Z1, OR11H2, OR13C2, OR13C9, OR2T3, OR4C16, OR51E1, OR51T1, OR5AU1, OR5K1, OR5T3, OR8D4, OSGEP, P2RX4, P2RY11, P4HA2, PABIR3, PACRG, PADI3, PAM16, PANK2, PARD3B, PARD6G, PAX7, PBOV1, PCDHGA1, PCDHGA11, PCIF1, PCLAF, PDE4A, PDHA1, PDHA2, PI4K2B, PIGC, PILRA, PLA2G4F, PLCD3, PLEKHA1, PLXNA1, POTEB, POTEB2, POTEH, PPIAL4A, PPP1R1C, PPP1R2, PPP1R3A, PPP4R4, PRB3, PRDM16, PSAPL1, PSD2, PSMA1, PSMB6, PTCH1, PTF1A, PTGER4, PWWP2B, RALGPS2, RASSF8, RBKS, RCAN1, RERG, RGS9BP, RHOBTB2, RHOD, RINT1, RND3, RNF122, RNF14, RNF34, ROCK1, RPRD1A, RUNDC3B, S100A11, S1PR1, SAXO1, SCEL, SCN4B, SCRN1, SCUBE3, SELP, SENP1, SENP5, SERPINB3, SERPINB6, SGMS1, SH3KBP1, SKAP2, SLAMF8, SLC12A2, SLC36A3, SLC39A6, SLC4A1, SLC9D1, SLF1, SMCO1, SMIM15, SMTNL1, SNRPB2, SNX19, SPAG17, SPAG4, SPART, SPATA17, SPATS1, SPRY3, STATH, STK40, STOX2, SUPT20H, SUPT6H, SYNGR1, SYNJ2BP-COX16, SYT11, TAAR8, TAS2R19, TBC1D3, TBC1D3C, TBC1D3F, TBC1D3G, TBC1D3H, TBC1D3K, TCHH, TEC, TEX28, TGM6, THAP10, TIMM17A, TIMP2, TM6SF1, TMEM125, TMEM126A, TMEM131, TMEM132A, TMEM225B, TMEM265, TMEM269, TMEM52B, TNFAIP1, TNFSF10, TNNI2, TPTE, TRAPPC8, TREML2, TRH, TRIM15, TRMT10B, TRPM2, TRPM6, TRPT1, TTLL12, TTLL6, TXNRD1, UBE2E2, UGT2B10, UGT3A2, UPF3A, UPK2, USP19, VTI1B, VWA7, WEE2, XAGE5, XG, YBX2, ZBED6, ZC3HC1, ZDHHC4, ZFAND2A, ZFAND5, ZFYVE26, ZMYM4, ZNF135, ZNF239, ZNF256, ZNF302, ZNF461, ZNF497, ZNF517, ZNF566, ZNF594, ZNF605, ZNF610, ZNF660, ZNF721, ZNF766, ZNF880, ZSCAN26
Column: 41408_2023_863_MOESM4_ESM.pdf-587-CXCL9
Caption: genome-wide CRISPR-Cas9-mediated knockout screens in haploid and diploid KBM7 cells (Fig. 4c, Supplementary Table **3**)  Supplementary Table 3

Genes (439): ABCB8, ABCD4, ABCE1, ACBD6, ACKR2, ACOT12, ACOT8, ACSM5, ACTL7B, ACTL9, ADAM11, ADD2, ADNP2, AGBL2, AHI1, AHSA1, AHSP, AK3, ALOX5AP, ANKMY2, ANKRD20A1, AP4E1, APOC3, APOL6, ARHGAP21, ARHGEF9, ARL10, ARL4D, ATAT1, ATE1, ATF4, ATP6V1G1, ATP7B, ATP8B2, ATXN7L1, B3GALT4, B4GALT2, BACE1, BCL11B, BEX3, BLTP1, BNC1, BRAF, BRAT1, C18orf63, C1QTNF1, C22orf15, C2orf68, C6orf47, CACNA1G, CALML3, CALML5, CCDC157, CCDC159, CCER2, CCK, CCNB1IP1, CCNDBP1, CCRL2, CD180, CD74, CDC42EP4, CDH22, CDH26, CDK11B, CDKL2, CHML, CHST8, CIB3, CIBAR1, CIMIP1, CLDN25, CLEC4D, CLIC1, CMKLR1, CNOT10, CNOT6, COL10A1, COL11A2, COPE, COPRS, CPA4, CPLANE2, CRY1, CSTB, CTNS, CTSB, CYFIP2, CYP3A43, DAAM1, DCLK1, DCLRE1B, DDIT4L, DEAF1, DEFB103A, DEFB103B, DEFB107A, DEFB107B, DEFB113, DHTKD1, DIPK2A, DLGAP5, DMKN, DMRTB1, DNAJC8, DOK2, DPM3, DPP9, DPY19L3, DRG2, DSCAML1, DTWD2, DUSP15, ECE2, EDDM3A, EML3, ENDOD1, ENG, ENTPD3, EPHA3, EPPIN-WFDC6, ERGIC1, ERVMER34-1, ERVV-1, ERVV-2, ETFDH, EXT1, EZR, FABP1, FAM114A1, FAM120C, FAM187B, FAM81B, FAM89B, FASTK, FGD4, FIBIN, FLAD1, FOXD4L5, FOXE3, FRMD8, G2E3, GABARAPL2, GAL3ST3, GALM, GAS2L1, GCM2, GCSAML, GDF5, GDI1, GEMIN2, GIGYF1, GIMD1, GJD4, GLDC, GM2A, GNG3, GOT1, GP1BA, GPNMB, GPR137B, GPR174, GRP, HACD4, HADH, HDAC5, HDGFL2, HERPUD1, HIVEP2, HORMAD1, HRAS, HS6ST3, HYAL1, IDO2, IFFO1, IFI27, IFT43, IGF1, IGF2BP3, IGFBP5, IGLL1, IGSF11, IGSF9B, IK, IL15, IMPG1, IQCE, ITPRID1, IWS1, IYD, JPH2, KAT6B, KCNF1, KCTD3, KIF5B, KLHL35, KLK1, KLK11, KLK4, KRT16, KSR1, LAG3, LANCL1, LCT, LDHC, LILRB4, LINGO1, LIPA, LPGAT1, LPXN, LRP5, LRRC14, LRRC38, LRRC74A, LSM14B, LYPD6B, LYSMD1, MAFK, MAGEB17, MAP1LC3B, MAP6, MAPK1, MAPK8IP3, MAS1, MATCAP2, MBOAT7, MCOLN1, MCTS1, METTL6, MPPED1, MREG, MSRB1, MTMR2, MTRF1, MYEOV, MYH4, MYL1, MYL12B, MYO19, MYOM3, NDN, NEDD4L, NEFH, NEK2, NELFE, NET1, NKG7, NOX4, NPNT, NRP2, NUDT8, OPTN, OR10G3, OR1Q1, OR2B2, OR2G3, OR4K15, OR51A4, OR6P1, OR7C2, OR8U1, OTUB1, PADI6, PAK5, PALM, PANK3, PAPPA2, PAPSS1, PATE1, PATE2, PBLD, PCDH7, PCDHA1, PCDHGA5, PCSK5, PFN4, PGBD2, PHC2, PHEX, PHLDA2, PI15, PIK3C2G, PLA2G2D, PLA2G4B, PLAAT4, PLD5, PNRC2, POLDIP2, POMT2, POTEC, POU5F1B, PP2D1, PPFIA2, PPP2CA, PRICKLE3, PRKACB, PRKCG, PRRX2, PTPN3, PTPRS, PYCR1, R3HDM1, RAB4B, RAB5C, RAI14, RALGPS1, RASSF2, RASSF5, RBM23, RBPJ, REXO4, RIOK2, RND1, RNF183, RNF26, RYK, SBK3, SDCBP, SEC22C, SETD9, SFI1, SFRP5, SFTPA1, SGIP1, SH2D5, SHPK, SIRPG, SIVA1, SKP2, SLC15A2, SLC22A12, SLC22A3, SLC22A7, SLC23A1, SLC25A18, SLC31A2, SLC43A1, SLC49A4, SLC52A2, SLC5A11, SLC5A6, SLC7A14, SLC8A3, SLC9A8, SLCO5A1, SLPI, SMPD1, SNX31, SOAT2, SOBP, SOCS5, SOX13, SOX18, SOX9, SPDYE4, SPIN1, SRFBP1, SSC5D, SSTR5, ST20-MTHFS, STARD3, STMND1, STX12, SUCLG2, SUDS3, SV2B, SYNGR3, SYNJ1, TAOK3, TAPT1, TAS2R20, TBC1D3D, TBC1D3L, TBX6, TCF7L2, TDRD3, TEN1, TERB2, TESMIN, TFAP2B, TGFBR3L, THAP1, TIFAB, TIMP4, TM6SF2, TMBIM4, TMC1, TMEM119, TMEM213, TMEM221, TMEM87A, TMEM89, TMEM9B, TNFRSF11A, TNFSF18, TNRC6A, TOMM40L, TRERF1, TREX2, TRIM39, TRIM7, TSSK3, TTLL11, TTPAL, UBE2Q2, UBN2, UFSP1, UGT2B28, UTS2R, VCX, VRK3, VSIG4, VWC2L, WDR86, WIPF2, WNT8A, WSB1, WWC3, XKR3, XPA, YWHAQ, ZC3HAV1, ZFTRAF1, ZFYVE16, ZG16, ZNF17, ZNF219, ZNF25, ZNF280B, ZNF423, ZNF549, ZNF592, ZNF638, ZNF668, ZNF680, ZNF681, ZNF701, ZNF707, ZXDC
Column: 41408_2023_863_MOESM4_ESM.pdf-588-COL1A1
Caption: genome-wide CRISPR-Cas9-mediated knockout screens in haploid and diploid KBM7 cells (Fig. 4c, Supplementary Table **3**)  Supplementary Table 3

Genes (441): A1BG, ABHD12, ACADS, ACKR1, ACP6, ACSF3, ACSM1, ACTL10, ACTR1A, ADAM7, ADAMTSL2, ADCY7, AGAP1, AGT, AIMP2, AKAP4, AMPD3, AMY2B, ANGPTL3, ANP32E, AP4S1, APLN, ARCN1, ARHGAP11A, ARHGEF18, ARHGEF3, ARL16, ARMH2, ARSB, ASIC2, ATG10, ATPSCKMT, B3GAT3, BAIAP2, BCO1, BET1, BFAR, BICD1, BID, BLOC1S1, BTBD18, BTBD7, BTBD8, BTN1A1, C14orf39, C1orf105, C2CD4A, C5orf52, C6orf62, C9, CASTOR1, CCDC3, CCND2, CD244, CD38, CD9, CDKL4, CDSN, CEP112, CEP126, CEP170, CFAP47, CHCHD7, CHMP4A, CHRNA4, CHST4, CIAO2A, CISD1, CLDN5, CLEC18B, CLEC1B, CNGA2, COCH, COL8A1, COL9A1, COLQ, COPS8, CRABP1, CRIPTO, CRYL1, CSMD2, CTCFL, CTSZ, CUEDC1, CXCL10, CXCL17, CYB5A, DEFB131B, DNAI1, DNAJC16, DNMBP, DNPEP, DPY19L4, DRAM2, DRC10, DRD3, DTL, DUSP22, EBNA1BP2, EID1, EIPR1, ENSA, EPB41L1, EPSTI1, EREG, ERMP1, ERRFI1, F13B, FAM151B, FAM170A, FAM216A, FCAMR, FCER2, FES, FEZ1, FGD2, FKBP6, FOXB2, FOXD4L3, FOXD4L4, FOXD4L6, FOXP2, FPR3, G3BP2, GABRA5, GAS1, GDPD4, GHDC, GIP, GIT2, GJD3, GLYAT, GPATCH2, GPER1, GPLD1, GPR119, GPX5, GRID2, GRXCR1, GSTO1, GSTT2B, GTF3A, H2AC17, HCN4, HDAC7, HDLBP, HES3, HLA-DRA, HOOK3, HPGD, HPSE2, HS6ST1, IGIP, IGSF9, IL15RA, IL18BP, IL20RB, INCA1, IRAK3, IRF3, IST1, ITGB3, ITIH2, JAK2, JDP2, JMJD4, JMJD7-PLA2G4B, JPH1, KCNG2, KCNQ1, KCNU1, KCTD20, KCTD4, KIF17, KIF20A, KITLG, KLF16, KLF7, KLHDC3, KLRC1, KPTN, KRTAP12-2, KRTAP22-2, KRTAP6-2, KRTAP9-9, LACTBL1, LCE2D, LCN10, LMX1B, LOC102723655, LOC102723713, LPP, LRRC10, LRRC10B, LRRC15, LRRC40, LYZL1, MAGEB6, MAP1B, MAPK13, MB21D2, MCF2L, MCUB, MED25, MINK1, MRI1, MSX2, MTMR10, MTMR11, MTMR14, MYCN, MYL2, MYO10, MYO6, NAGPA, NCF1, NDRG3, NDST3, NEFL, NHS, NKRF, NLE1, NOL3, NOTCH1, NPAP1, NPAT, NPC1, NR0B2, NRAS, NRXN1, NSG2, NSMF, NSUN4, NSUN6, NTNG1, NUDT12, NUDT16, NYAP1, NYAP2, ODAD1, OLFML2A, OPN1SW, OPRD1, OR1L8, OR2L3, OR5D18, OR6C65, OR9G1, PAFAH1B2, PAGE2B, PCED1A, PDE11A, PDHB, PDZD2, PGAP2, PHF24, PITHD1, PJA1, PKDREJ, PLA2G4E, PLAGL2, PLPP5, PML, PNMA2, PNRC1, POPDC1, PPIAL4G, PPL, PPM1L, PPP1R37, PPP1R9B, PPP2R5A, PPP2R5B, PRDM12, PRDM8, PRICKLE1, PRKG1, PRR20A, PRR20B, PRR20C, PRR20D, PRR20E, PTCHD1, PTCHD3, PTGR2, PTPDC1, PTPRE, PUM2, PYGB, PZP, RAB31, RAB8A, RAD18, RALGAPA2, RAPGEF2, RASA1, RASA4B, RASIP1, RECK, RHOT2, RIMS4, RITA1, RLF, RNF111, RRBP1, RSPH4A, RUBCN, SAMD11, SAMHD1, SAMSN1, SCAI, SCIN, SCLT1, SCT, SEMA3G, SERPINB9, SH3D19, SH3GLB2, SHCBP1L, SHISA2, SLAMF7, SLC10A2, SLC10A7, SLC11A2, SLC24A4, SLC37A1, SLC45A3, SLC46A3, SLC49A3, SLC5A12, SLC7A3, SLCO1B3, SLCO1B3-SLCO1B7, SLFN13, SMIM17, SNCG, SNORC, SNRNP35, SNTB2, SOX10, SPATA19, SPATA3, SPEN, SPICE1, SPIN2A, SPRN, SPRYD3, SQOR, SRD5A1, SRRM4, SSH1, SSX4, SSX4B, ST3GAL4, STK16, STOML3, STPG1, STX16, SULT1A4, SUMF1, SYAP1, SYCE1, TAB1, TBC1D20, TBC1D3B, TBC1D8, TBCK, TBL1XR1, TBX4, TCEAL3, TDRD12, TEK, TEKT2, TET2, TGIF2, TGM1, TIGD7, TIMP1, TLX3, TM4SF4, TM9SF2, TMED9, TMEM198, TMEM52, TNRC18, TOPAZ1, TP53I3, TP53TG3, TP53TG3B, TP53TG3C, TP53TG3D, TP53TG3E, TP53TG3F, TP63, TRAF5, TRPV5, TSGA10, TTI1, TVP23C-CDRT4, TXLNB, UBASH3B, UBE2U, UBE3B, UBTFL1, UGT8, ULBP2, UNC13B, UNC5CL, USP33, VAMP8, VSTM4, VTA1, WDR89, XAF1, XYLT1, ZBTB1, ZBTB20, ZCCHC2, ZDHHC6, ZMYND10, ZMYND15, ZMYND19, ZNF160, ZNF169, ZNF185, ZNF200, ZNF253, ZNF280A, ZNF350, ZNF398, ZNF414, ZNF527, ZNF528, ZNF556, ZNF580, ZNF597, ZNF664, ZNF676, ZNF81, ZNRD2, ZSWIM2
Column: 41408_2023_863_MOESM4_ESM.pdf-589-KCNJ10
Caption: genome-wide CRISPR-Cas9-mediated knockout screens in haploid and diploid KBM7 cells (Fig. 4c, Supplementary Table **3**)  Supplementary Table 3

Genes (446): ABHD2, ABLIM1, ADGRG4, ADM, AFAP1L1, AGER, AKNA, AKR7A2, ANKRD27, ANKRD60, ANXA11, AP2S1, AP5B1, APOA4, ARIH1, ARL14EP, ARNT2, ASAH1, ASTE1, ASTN1, ATP6V0D1, ATP6V0D2, AXDND1, B3GLCT, BBS10, BCL2L2-PABPN1, BDH2, BEST1, BEX4, BIVM-ERCC5, BLTP3A, BLVRB, BMP2K, BNIP1, BORCS8-MEF2B, BPIFA2, BRWD1, BSCL2, BTBD6, BTN3A2, C16orf96, C3, C3orf18, C5AR1, C9orf78, CAP2, CASKIN2, CASS4, CATSPER3, CBL, CCDC184, CCIN, CCL13, CCL19, CD40, CD6, CD86, CDC26, CDCA4, CDH11, CDH17, CDHR5, CEACAM16, CEP250, CERS5, CFAP251, CFAP65, CGNL1, CHFR, CHRM2, CHRM4, CHTF18, CIZ1, CLPTM1L, COL1A2, CORIN, CR1L, CRADD, CRLF2, CST9L, CTAGE4, CTAGE8, CTRC, CYB5R3, CYP1B1, CYP27A1, DBX2, DCAF7, DDHD2, DEFA6, DHCR24, DHRS13, DHRS7B, DHX40, DMBX1, DMRTC2, DNAI4, DNAJC24, DNAJC28, DNMT3B, DQX1, EGR1, EHBP1, EIF4E2, EIF4EBP3, EIF4G2, ELK4, EP300, EPN1, ERCC6L2, ERH, ERO1B, ETV3, EVI2A, EXO1, EXTL1, FAM114A2, FAM209A, FAM241A, FANCM, FBRSL1, FBXO24, FGF2, FIZ1, FLRT2, FMN1, FOXD3, FOXN3, FRG2C, FTL, GAGE1, GAGE10, GAGE12C, GAGE12D, GAGE12E, GAGE13, GAL3ST1, GDF7, GDPD5, GIN1, GJB7, GJC2, GK, GLIS1, GMPR2, GNG4, GNMT, GPHRA, GPHRB, GPR21, GPR68, GRIA3, GTF2H4, GTSF1, H3-3B, H3C7, HACD2, HARS2, HEMGN, HEMK1, HERC4, HIP1R, HNF4G, HOXA3, HSPB7, HTATIP2, HTN1, IFNK, IGFBP3, IGFL2, IGSF22, IL17A, IL23A, IL33R, IL34, IL3RA, ING4, IRX5, ISM1, ITGB1BP1, IZUMO1R, IZUMO4, JAG1, JCAD, KAT2B, KCNJ15, KCNK3, KCNK7, KDELR1, KDM5C, KDSR, KIF1C, KLHL42, KLRF2, KMO, KRT24, KRT25, KRT40, KRTAP21-3, KRTAP3-2, LEPROTL1, LIN28B, LMNB1, LPAR3, LPIN1, LRATD2, LRCH1, LRFN1, LRRC30, LRRC70, LRWD1, LY96, LYRM4, MAGEE1, MAGEF1, MAP3K14, MBD4, MECP2, MEI1, MFAP3L, MIOX, MLXIPL, MMRN2, MOB1A, MOCS2, MPP2, MRPL24, MTHFSD, MTMR1, MTX2, MYBPHL, MYH7, MYL5, NAP1L2, NAPSA, NCKAP5, NDUFS6, NECAB3, NETO1, NFAT5, NHSL2, NICOL1, NINL, NME1-NME2, NPFF, NRXN3, NSG1, NTN5, NTSR2, NUDT1, NXPE2, ODAD4, OLFM1, OLFM2, OMA1, OMD, OR10C1, OR13G1, OR2AG1, OR3A2, OR4A15, OR4C45, OR4S1, OR51Q1, OR56A5, OR5H2, OR5M3, OR6T1, OTUD5, OTUD6A, P4HA1, PARK7, PARPBP, PATL1, PAX6, PCDHA3, PCSK4, PCYOX1, PDIA4, PDP2, PDZRN4, PEPD, PGAM5, PGAP3, PGLYRP3, PIGH, PLD4, PLS3, PMCH, PODN, POLB, POLR2J2, POMGNT1, PPIG, PPP1R3E, PQBP1, PRAMEF7, PRAMEF8, PRDX3, PRKAR2A, PRKD2, PRKN, PRMT2IP, PROC, PROK2, PRPF18, PRSS48, PSKH1, PSMC3IP, PTMS, PTPN12, PTPN5, PTTG1, PXN, RAB14, RAB27B, RAD21L1, RASA4, RBCK1, RBM11, RBM33, RCL1, RDH5, RFX8, RHD, RNASET2, RNF19B, ROR1, RTL8C, RYR3, S1PR3, SAA1, SACK1C, SC5D, SCAMP1, SCN3B, SEC61B, SERPINA6, SETMAR, SEZ6, SGO2, SGPL1, SGTA, SLC25A16, SLC25A33, SLC30A7, SLC4A3, SLC5A1, SLC7A7, SMARCAD1, SMG7, SNX4, SNX5, SOCS3, SORBS1, SPACA9, SPAG11A, SPAG11B, SPANXN1, SPIN4, SPINK6, SPRED2, SPTSSB, SRGAP3, ST6GALNAC5, STC1, STK25, SUGCT, SULT4A1, SUPV3L1, SYN2, TAAR9, TAFA2, TAS2R13, TBC1D3I, TBKBP1, TBX21, TBXA2R, TCF21, TCF23, TCP11L2, THAP6, THYN1, TMEM179, TMEM187, TMEM45A, TNFRSF12A, TNFRSF25, TNFSF13, TNFSF14, TNNI1, TP53INP2, TPSB2, TRAF3, TRAF7, TRAPPC6B, TREH, TRIM17, TRIM35, TRIM6-TRIM34, TRIM64, TRIM68, TRMT13, TRPM4, TSBP1, TSC22D4, TYW5, U2AF1L4, UBA5, UBD, UBE2F, UBE3C, UGGT2, UGT1A1, UHMK1, UNC119, UNC45B, VCF2, VDAC2, VN1R2, VOPP1, VWA8, WBP2, WDR6, WFDC13, XPR1, ZBTB40, ZBTB7A, ZC3H7B, ZFAND4, ZFP42, ZFYVE19, ZKSCAN4, ZNF165, ZNF189, ZNF213, ZNF32, ZNF365, ZNF404, ZNF518B, ZNF57, ZNF662, ZNF670, ZNF682, ZNF821, ZNF84
Column: 41408_2023_863_MOESM4_ESM.pdf-591-ZNF774
Caption: genome-wide CRISPR-Cas9-mediated knockout screens in haploid and diploid KBM7 cells (Fig. 4c, Supplementary Table **3**)  Supplementary Table 3

Paper: PMC10247733 (part 3 of 15)
